Paper: PMC8513853 (part 2 of 4)
Source: Rummagene, which extracts columns of genes from supplementary tables. Genes are given as human symbols even where the study used another organism, and not in the table's order.

Column: ppat.1009412.s010.xlsx-NSP2-GENE
Genes (2152): TTPAL POLE THRAP3 WDR72 SRSF5 NTMT1 ZFAND5 CSDE1 OCIAD1 NCAPD3 MRPL22 N4BP2L2 VRK1 ARRDC1 RPS27A DOCK7 KRT77 TCP1 H2BC11 AP1G1 ACBD3 PAK2 TIMM50 TRIM4 SLC19A1 SRPRB ECPAS FTSJ3 THG1L LIMA1 UBE2V1 LIN9 CCDC137 ELP4 FKBP3 UFSP2 STAU1 YLPM1 CTBP2 DPF2 MAZ P4HA1 FARSB RDX WARS1 RAC1 KNL1 CAMSAP2 MPDU1 ATXN2 PEX19 AARS1 NECAP1 ITPRID2 PKMYT1 EI24 CKB SDAD1 PCBP1 PABIR2 HS1BP3 SPART OXSR1 TECR GNB1 ZC3H15 CCT2 ATP5F1A HDAC1 DDX3X CNOT12 STRN DDX42 CTH RAB3GAP1 PYM1 ANKRD17 BLM XRCC6 DPYSL4 HBS1L BRCA2 HEBP1 KEAP1 KIF18A PLEKHA5 SNX1 MMS19 ADNP ZNF555 SMG8 DDHD1 TUBB2B TXNDC9 ACTR2 FASN CCT6A SLAIN2 KHDC4 ZC3H14 MAP4 H2AZ1 BCKDHB SLK NAA25 MIF AFDN SIPA1L2 OXR1 EZR LPP RFC1 FCHSD2 EIF4EBP2 MCCC1 AURKB DNAJC9 FAM120A METTL13 PRPF18 HK1 ACTR3 HCFC1 ABCB7 RPL18A WDR75 EIF4H MRPS14 NR3C1 TTC27 ABRAXAS2 MAPRE2 USP15 CBS RPS8 PEA15 KIF1C MGA TAF6L HDHD5 CSNK1D CAPN2 ARPC1B PTBP1 DHX16 NFKBIE KIF23 DIAPH3 ITPK1 MON2 FAU ZNF217 CCDC22 CMAS NPEPPS UBN2 DAZAP1 NF1 RAPH1 ZRANB2 FITM2 NUP153 TM9SF3 TUT4 RIPK1 PRDM12 ZNF624 PLRG1 RPL10A MTHFD1 LZTFL1 NKX2-5 STOML2 AKT1S1 DTWD2 SUN1 TTN STUB1 DSG2 UPF1 KIAA1143 NCBP1 KRT14 KDM2A KIF18B EMC8 FHL1 UTP18 TEX264 BRAP GPT2 UBFD1 ZNF22 H1-0 WAC ISG20L2 PYCR1 SH3GLB1 TLE4 FNBP1L CXXC1 RANGAP1 CUL3 PDZD8 NDUFA10 TIPRL MED16 RARS1 GNL2 PGAM5 ERH URI1 BRD1 SNRPB XPOT NUDT21 RBSN ADISSP NUP188 SDE2 RO60 PRDX6 NUP43 TOE1 RBM33 SEC24A CUL2 CDC42EP1 MAP7D3 STON2 ADSL NAV1 THUMPD3 PHKB RBM7 DRG2 DTL ACAA1 NDUFV1 RBM25 EIF2B3 RPS17 GTF3C4 ESYT1 C1orf35 MED12 CSRP2 ALDOA INTS4 WDR70 ACSL3 HAUS2 PHACTR4 SENP6 ATP2A2 GLI3 TTF2 STT3A HAUS4 CC2D1A SNX4 SGPL1 DHCR24 GABPA SLAIN1 SLC3A2 LARP4 VAPB SESN2 HEXIM1 LMF2 RRS1 ECD SNF8 NUP93 PEX3 ARPC3 NACA TFAP2A CYB5R3 PHF8 BICD2 PGK1 LASP1 RPS16 ALDH18A1 DNAJC8 KDM3B ZNF770 ALG1 STAT1 WDR33 INTS1 RPAP3 ALDH1B1 CWC22 CNOT1 SNX6 TCEANC SPAG7 VKORC1 CHERP CBR1 CASC3 NCK1 TASOR NAP1L4 BCAS2 CHAF1B SRP54 TMF1 GPR180 RBM5 AKAP11 PPIA COPA CLUH STRBP ZNF24 MED20 PDCL3 CASP2 KIAA1191 PHB1 FAM117B CAMK4 PDCD6IP NOP9 WDR44 RTN1 FEN1 SEC24C LRRC40 DDX41 ARHGEF7 GPATCH11 XPO7 GMPPA SHTN1 AP2A1 MRPL38 SMARCA4 EXOSC10 PLK1 PRDX3 RAN GTPBP4 ACAD9 GCN1 HSP90AB1 JPT1 MYH9 RPL28 ARHGAP21 SECISBP2 TUBA1C SLC7A6OS CFAP20 SAE1 DYNLL2 PALM2AKAP2 PPP1R9B KIF2C SEC23A MRPL37 EWSR1 DDX1 NECTIN2 EMC2 SPTY2D1 POLR2B KNSTRN TCEAL1 MARCKS YY1AP1 MTA1 CTNND1 CASP3 ACTR10 IDI1 C1orf122 GAK UBE2O TUBB4B TCOF1 ZNF703 DPH7 IBTK CACUL1 BAG3 GATAD2B PES1 RTN3 HEATR3 TJP1 CEP43 RPS28 BSDC1 SAFB2 DICER1 NKAP XPO5 MAPK1 RPS23 ADAR PLA2G4A S100A11 DDX18 ZNF326 ERC1 PUF60 EIF3D RRP12 EFTUD2 YWHAE TARBP1 MFF EIF3C ERBIN LPGAT1 UBAP2L NKRF RPL18 SF3B3 PRMT7 ZNF687 ADCYAP1 HNRNPH3 RNH1 NDUFB10 MZT2A FBL FMR1 RTF2 ABI2 CLASP1 NELFA STK25 GDI2 PARD3 SOAT1 SET GFPT1 MPP1 TACC1 EGLN1 BCL10 NPM1 CENPC RAVER2 KNOP1 FMC1-LUC7L2 MSH3 VARS1 SRP72 TANC1 MTHFD1L CSNK1A1 SRP68 GTF3C5 PGAM1 GANAB NUDT5 HABP4 POLR2M TUBB2A TBCD LCLAT1 APBB1 RRP8 JUP LIMD2 DACH1 CHAF1A ZNF598 RPL11 YBX1 RPS3 GNL3 BLOC1S4 CSTF2 DHX57 BCORL1 STAM ZFC3H1 VPS51 CACYBP ZNF592 RPAP1 ESPL1 URB2 RAB3GAP2 NSMCE2 RRP15 AKAP12 AHNAK2 GPD2 MRM3 PHIP DDX51 SEC31A TXNDC5 TEX2 CTPS1 NAE1 MLLT6 LRIF1 FLII IARS1 DNM2 ZNF48 TUBB6 ALKBH5 USP54 NRAP MLXIP SYNCRIP G3BP1 MYO1E AGPS QRICH1 ASCC3 SND1 NUP35 RPL34 KPNA3 NASP ZNF557 LATS1 GCLM PWP2 EIF4A3 EIF3H TTC28 KDELR1 CDX2 TP53BP2 HNRNPA1 TALDO1 CENPV SNRPD2 PYCR2 PKP2 RBBP6 ATAD5 BAZ1B ALDH2 VGLL4 ECT2 RPL37A ZBTB21 RTKN RPL19 CGGBP1 SFPQ CFAP298 PYGL CNOT4 CEP85 ZNF765 RPS4X RPS20 VEZF1 HSPA5 ATR ATM SYF2 STX5 NFATC2IP PDIA3 ACAT1 TK1 SUPT16H NIPBL BLOC1S2 COPG1 GNE ATXN2L IPO4 PALD1 RAF1 NECAP2 SMG9 POLDIP3 WIPF3 CNIH4 NVL SIPA1L3 NUP205 ETAA1 CERS6 WASL U2SURP MYL6B RPS2 ZNF362 HOXD13 ZNF107 CHMP4A GTF2I PDCD11 CPSF4 MRI1 TYMS C1orf52 RAPGEF6 POGZ KLC1 MSH2 TJP2 PEAK1 UBA5 UTP20 FCF1 GPN1 RPS15A FAAP20 DNAJC1 RPL14 CTU1 GHDC JADE3 CCDC85C EIF3L NSA2 MACROH2A2 DIDO1 PACSIN2 VPS25 PDLIM3 PSMD14 PARS2 WDFY1 HSPA4L TBC1D4 UTP3 G3BP2 TES TMT1A CAD R3HCC1L ZNF516 R3HDM1 TMED10 GPBP1 BAG2 HAUS6 HADHA MPG WIPI2 CHMP4B SCYL2 MEPCE PAK4 PRKCD TAF6 MYO1D FKBP4 DOLPP1 YJU2 PPIL4 EIF2D NUMA1 NUFIP1 HSPH1 NUP42 TBX1 CLINT1 SCML2 PSIP1 LBR CAMK1 PREP PSMC5 AIP MNX1 SLC25A1 BAIAP2 MDN1 NOM1 PABPC1 PHACTR2 OGT HMGB2 CORO7 TXN PDE12 PPME1 ANAPC1 MACROD1 NTPCR RPL7L1 POLRMT ALDH3A2 ESAM CAPZB MATR3 CHD1 NEK4 BAIAP2L1 KIAA1671 RANBP10 GPRASP2 VKORC1L1 RNPEP KIF20A GPKOW PMPCB RAD51AP1 DDX21 LYPLAL1 MAP3K2 DDX46 CWC27 LPCAT1 MED15 DDX50 DDX6 WIPF2 HLA-C XAB2 NUFIP2 TNIK OGA ARHGAP17 SMPD4 CDV3 CIP2A ZMYM4 ENSA SNRPD3 MEF2D TMEM161A TTC1 INPP5F CHMP5 GEMIN5 ARFGAP3 MXRA7 KRT76 CIAPIN1 CWF19L2 NUP133 MAGED1 PDAP1 CSNK2B RPS5 VDAC1 NDUFA8 PRPSAP1 SNAP23 SMARCA5 FLYWCH2 ZMPSTE24 FOXK1 FABP5 TPT1 MARF1 SEC61B SPCS2 NOP14 TIMCC STAU2 STXBP4 DCUN1D5 RPS25 MTREX LRBA DNMBP SNX2 PRPF8 GPATCH4 RPL36 CDKN2A RPS9 HNRNPK REPIN1 BCCIP AHNAK ZNF318 USP7 BPNT1 UBAP1 GINS4 CDC20 ILF2 RUFY1 IPO5 MAPT NAP1L1 TMSB10 ZNF317 RPL12 ARHGAP12 IFT57 EXOC4 ARPC1A SF3A1 NCAPG2 PELO DTNBP1 PPHLN1 TFIP11 DDX49 DNAJA1 H2BC26 COPB2 UBA2 RPS7 NCAPD2 RIPK2 HSPA8 CIRSR ERP44 DLGAP5 TFE3 FAM114A2 PHAX GTF3C2 SLC25A10 CYFIP1 EIF2S1 PFKP DSTN USP48 EIF2B2 SRM SMG6 MRPS18B ESS2 SLC25A5 DHX8 UMPS NAA35 ZFPL1 AP2B1 RNF25 RFC3 EFHD2 TRIP6 FANCI RAB6A FBLL1 GLCCI1 UBA6 UBXN7 MAT2A HSPA6 CPSF2 CLTC NHLRC2 VDAC2 PAXBP1 CHMP2B GSTCD RPS10 LARP1 TNRC6B INTS2 INPPL1 NEBL PPID SKA3 C9orf40 SLC27A4 HNRNPA0 PIP4K2C EEF1A2 SHPRH CDK1 PRPS1 CMTR1 BRD4 GPATCH8 ANLN MRE11 YES1 NELFB TARDBP GTF2A1 SENP2 DENND4A NCK2 LPCAT3 SNX9 ATAD2 GSTM3 NCKAP1 ZWINT NONO HNRNPF SDCBP RANBP2 KRT9 CSE1L ZNF776 HERC2 ORC2 SLC16A1 RBBP7 CKAP5 RPL7A SMAP1 RCC2 CTTN SORBS3 BCOR ANKHD1 TRIM33 PFKM NOPCHAP1 FAM107B ANKS1A CCAR2 GSK3A CLMN CCT7 RPTOR MTDH PKM CKAP2 TUBB8 RPS6 PCCA MACO1 AIF1L EPN1 IRF2BP1 CALD1 FRG1 FHOD1 NSF UBAP2 RPL3 EIF4A1 CCNB2 CYP51A1 MACROH2A1 RADX DDT LSM14B SBF1 NDRG3 CKAP4 RPS26 NELFE ABL2 POLR3C UBE3C PSME3IP1 NOP56 TOP2A SPAG9 TBC1D10B HK2 ZNF512 C1orf198 KIF4A CDCA5 TPD52L2 PSMD6 COPRS PSMD11 RPL13A ZNF143 SPDL1 PARP1 RAB21 APOBEC3C DSN1 CCDC47 ZC3H4 TIAL1 LARP6 MAVS TFCP2 COXFA4 LRPPRC ASF1B TRIR HACL2 RPL21 TMPO MTCH2 CFAP97 EIF3E CEP41 PFN1 EPB41L2 BUD31 SMNDC1 L3MBTL3 FAM50A NDC80 LDHB PGRMC1 TMEM263 PI4KA MTR PSMD3 SPAG1 HSP90B1 NCAPG CSTF2T ASPM SEC23B NUP62 MARS2 TMED9 SNRPC EIF5A PITRM1 ZFP36L2 RPL13 SALL2 RNASEH2A DSP RHBDD2 EIF4G1 TRMT10C TRIO PDCD2 CHD8 WDR24 MTA2 PAICS TMEM205 GPRIN1 PPAN EXOSC9 SF3A3 UBXN6 PFKL GPALPP1 DNAJB1 SYAP1 NUP160 SMARCB1 CNBP NUCKS1 RBMX ZYX UFD1 ALB CAMK2D KHDRBS1 TJAP1 FIP1L1 BOD1 HSDL1 TMEM209 FLNA ARHGDIA H1-4 HNRNPL B3GALT6 USP10 TAF2 ZMYND11 NOP2 LNPK BCLAF1 SLC1A5 DCP2 SEC23IP EEF1G ATP1A1 PHF23 NUP214 MED23 TBCB SIX4 MAP7D2 WNK1 AASDHPPT AGK KPNB1 PIK3R4 STRIP1 RBM17 AKAP8L ADD3 CD2BP2 TMEM97 XPO1 MCM3AP USP5 CWC15 INTS12 JAM3 TMOD3 PIAS2 DUSP11 DNAJB12 SUPT20H OLA1 RPL7 DCP1B VCP SACM1L NOAZFP RPLP0 RPL27 BAZ1A YEATS4 ECHS1 CCNB1 ABLIM1 DCTN4 AHSA1 RALY LRRFIP1 PC HNRNPAB LUC7L3 AKAP1 PSMC3 CDK13 ANXA11 CUL1 TARS2 NOC2L WDR3 EIF4G3 IGF2BP3 ARID1A SNX5 YEATS2 NOP58 STRN3 EIF1AD RPS12 WDR41 SCAMP4 COPS3 ATP6V0A1 CSNK1E TP53 VCPIP1 SACS SH3PXD2B KLC2 CEP55 SURF6 EIF2A MRNIP CWC25 CCT5 USP22 MAP1B PYGB NUDT4 CUEDC2 ARGLU1 EBP GART PBK NSFL1C BCAP31 RANBP3 AAAS CSK NAT10 EDF1 RDH11 HADHB PGD LDHA EIF3F CBX2 VIM ATF7IP MYCBP2 ATP6V1A PFDN2 ARCN1 QTRT2 GRK2 CENPF TPR VPS72 PSMG1 DRG1 NMT1 HOXA10 CD2AP ZNF280C NHERF1 NSDHL TDRD3 NUP50 OSBP L3MBTL2 ZNF622 RESF1 PAN3 PDS5B NUP54 PSPC1 SIN3A KIF14 BUB1B BBX EPRS1 DPH5 SERBP1 PRUNE1 TOMM70 PSAT1 USP14 SYNJ1 WDR18 STT3B XRCC5 RABGEF1 ARFIP2 PSMC4 ARPC5 GDI1 YTHDF2 TUBGCP2 CLIC4 HTT NANP GOPC PRIM1 BIN3 RAI1 AARS2 LTN1 MOB4 GLE1 WDR45B RUVBL1 GBF1 ACP1 TBC1D15 TARS1 RBM22 AP3S1 SON PCBP2 ARFGAP1 PPP2R2A OTUD4 FBXO30 UBE2Q1 SNX3 MAX POP1 SRRM2 RACK1 AKAP8 ATAD3B PGP SRA1 PPP1CA ABCA4 RPS19 DDX17 HSP90AA1 SF3B1 HNRNPD RAB5C SOS1 DHX15 SKIC3 AGTPBP1 ALG10B SPEN SPATS2L EEF1A1 PQBP1 MRPL53 PRC1 LARS2 MECP2 NUBP2 SLU7 SART3 CAND1 SLC33A1 CCNT1 TTK STARD9 RAI14 BTF3 STAM2 PXN RBMS1 WDR36 SLC4A1AP U2AF2 OTUD5 BUD13 CFDP1 GLRX3 TAF9 HNRNPM EIF4ENIF1 KIF22 LSM14A MCM7 PGM1 AGPAT5 MTOR POLR3A WIZ PPP1R10 DYNC1H1 CREBBP CSTF1 PPP6C CHORDC1 SMG1 IRF2BPL SPTLC2 DYNC1LI2 TRIM25 ABCF2 SMG7 ORC6 TUT7 RPL8 CHCHD4 WASHC2C PMPCA UQCRC1 SDK2 INCENP RPL22 HOXB9 HROB STEEP1 UBE2M UNK DHCR7 NIFK UBA1 GIT2 HNRNPDL HELZ HUWE1 TLN1 RECQL5 IPO7 CFL1 AURKA WDHD1 TTC39C CNN3 ADD1 NUMB MFAP1 OBI1 CNOT10 NUDT11 GGA2 SPAST SACK1H CDK12 TRAFD1 EIF5B CDC37 CRTC3 ZNF281 WAPL MAP3K7 MCMBP STXBP5 TLE3 XRN2 KRT79 EMSY MAP7D1 GJA1 TUBA1A NT5DC1 INTS5 NDC1 RTN4 CYFIP2 UIMC1 KRT24 TBL3 HDLBP MCM6 TENT4B ELAC2 KIF2A PCYT2 CCNA2 CKAP2L PPA1 RMP64 FAM53C DDX24 TMEM33 ZNF644 RBM27 RPL36A UBE2T LZIC FAM171A2 ATAD1 SUFU SCFD1 NUDCD3 MEA1 NBAS TAB1 PDIA6 GCC1 ESF1 NCDN PHF6 NOP16 PUM2 PRCC MAGOHB MRPS9 RPL27A TLK2 ASCC1 SRP14 COPZ1 WTAP CAPRIN1 MEIOC MBD3 TMEM201 UBE2D2 STIM1 FOXC1 NCOR2 RRP1B KRT10 NAA30 NAA15 KRT2 SLC25A4 LIG3 URB1 ANKRD52 CCT8 STIP1 PLEC TSC1 LTV1 RIC8A DDX5 CEBPZ FXR1 PPP3CA SF3B2 YAP1 EHBP1 ARPC2 MNAT1 HSD17B4 ZNF148 SNRPA1 CPSF3 NAA40 TACC3 PRPSAP2 ZNF195 TIMM13 DNAJB4 UNC45A CWF19L1 CHMP1A VIPAS39 TXLNA DDX56 CCDC8 GNAI3 ABHD16A VAPA FOXO3 PPP4R3A COA7 GTF2B POLR2A ACTG1 TTC4 MSTO1 ZFYVE16 RPS19BP1 ARK2N CDK9 MAML1 NUP107 SLC25A6 DCTN2 FAM120B LSG1 TNPO1 SRSF3 DBNL PUS7 MBNL1 EDC3 RPA1 PAPOLA ETFB BMS1 UPF3B GTF2F1 SAP30BP MKRN2 TRIM28 SBNO1 NUP98 CBX8 ALMS1 DNAJC12 CRKL PEX11B CUX1 SSRP1 CLK3 NARS1 RNF8 KHSRP EIF4EBP1 RPL9 HJURP RPN1 EFHD1 SLC7A1 PCMT1 RBM4 ZC3H11A CBFB ATG4C UQCRFS1 C18orf21 RPS11 RPS21 DNAAF5 TBCE ALDH16A1 DHX36 H1-2 TAF9B ABCD3 RBM6 ANXA2 PSMC2 H2AC14 CBX3 NRDE2 UQCRC2 CCNK RREB1 DNMT1 DVL2 ARFIP1 MT-CO2 LGALSL CHD4 BRCA1 RRM1 DNAJC13 TRIP4 CHEK1 CELF1 MTPAP NOL6 UBR5 NUDC GALK1 RP9 ZNF696 RPS14 NBEA PTAR1 HERC4 CTDSPL2 FAM193B FOCAD KIF11 XRN1 RPRD2 RNF113A DIS3 IQCB1 TAF3 GNAS EEF1B2 IRF2BP2 U2AF1 CDC123 NCOR1 RACGAP1 TBC1D13 AATF RPL5 PRPF4 STAMBP CTNNA1 ELP1 SETD3 YTHDC2 RBPJ EIF4G2 CACTIN PROSER2 TWF2 PSME3 DENND4C STXBP3 HSPA14 SEC16A LIN54 SAMHD1 LAS1L APEX1 IARS2 ARPP19 DNAJC7 BRIX1 PSME4 SH3GLB2 ZFR SNCA TRIM24 AVEN SHC1 CORO1C SASS6 CHD1L XRCC1 SHB MARCKSL1 ENO1 MYBBP1A CYB5B ORC3 MRPL12 ZC3H7A HAT1 RPL4 EIF2S2 ACACA G6PD NAA10 C1orf174 PDCD5 ATP5PO PATZ1 NOL8 UBR4 FBXO5 TUFM CDC73 CPSF6 NT5DC2 STRAP CDC25C GALNT2 TTLL12 ACTB FUBP1 N4BP1 SSR3 MARK2 CDK2 AHCY C11orf58 ECI2 YARS1 SUGT1 ZNF638 RRM2 G6PC3 CCDC59 TNRC6C TRUB1 TUBGCP3 ILK COIL DHX9 RPAP2 RNF10 EIF3K TOR1AIP2 MRTFA RAB11FIP2 GBE1 RBM26 COPS8 BLZF1 PTPN1 NUCLEOLIN RCL1 ATG3 SRPRA RPL10L RBM39 DARS2 KRI1 IRS4 ZNF512B DYNC2H1 KTN1 RNF213 PRAMEF4 UBN1 TXNRD1 LUZP1 GTF3C1 PMF1 MEX3A HCCS MMGT1 RPS15 NUP88 UBXN4 NEK3 RAD18 SRRT EEF1D PSMD4 EIF3A LAMTOR1 BABAM1 RNF114 POLA1 NSD2 NUP155 LLPH ELAVL1 ARL6IP5 CEP170 PFN2 GATD1 BYSL PPFIA1 PPP6R3 NOTCH2 SPIRE1 CAMSAP3 PDLIM1 EHD1 NCBP3 MED1 DPYSL2 FERMT2 FUS BPTF SRSF10 EYA3 PRKRA LYPLA2 STMN1 PICALM PKN2 SNW1 HNRNPR DDX52 RPL23A HDGF HEATR1 PCF11 RPSA TRMT1L CCAR1 PTDSS1 HMCES PAIP1 WBP11 VTA1 FBRS ARL3 CDC40 ILRUN TOMM34 USP34 CGN FARSA GOLPH3L FXR2 CDKN2AIP PPP1R12A ZNF787 ILKAP ZC3HAV1 DHX30 UTP14A TOMM40 CETN2 ACTBL2 TYK2 COPB1 MRPL20 PAWR TSR3 RPLP2 CUL4B PPM1G ECI1 TRRAP CCP110 ZNF768 POLD3 HSPD1 SSB RALGAPA1 RPS6KA1 ORC5 TCERG1 SUB1 TOPBP1 CLIC1 CHAMP1 DHX38 DLG1 BAZ2A RPS13 POLA2 MCM4 FUBP3 DYNC2I1 AUP1 HSPA9 RPS24 SNRNP200 EPB41L5 SEC24B ZNF207 KATNB1 FIGNL1 TUBG1 HRNR NOLC1 RAD54B PDCD2L CAPZA1 PHF3 LIMD1 LRRC59 POM121 CCDC138 NSUN2 GPATCH2 OCRL IFT27 WBP4 HNRNPU UGDH NSD1 PCID2 BCAS3 YWHAQ EHD4 DARS1 POM121C PTGES3 NBN ARHGAP11A SAR1A ZNF503 CISD2 HACD3 GLA DAD1 UCHL5 SENP3 KDM4A PPP2R1A CNN2 PRMT2IP PSMD12 NEK1 VANGL2 PFDN6 RPS18 EEF2 PIK3C2A DHX29 ELOA MYO6 ZNF830 NACC1 HSPE1 AMOT ZKSCAN4 CAP1 RBM12 MCM10 LRCH2 CPSF7 HDAC2 NOL9 ALDH9A1 RNF214 NRBF2 GAR1 EDRF1 PRPS2 LCOR NTHL1 NUMBL THOC3 PRKAR2A TELO2 KPNA6 LIN28B EIF5 PRPF3 IST1 ITPA NOC3L SMARCC1 CFAP36 GTF2F2 STK3 DFFA MGST2 IGBP1 PLIN3 DNM1L DOT1L NUDCD2 DDX39B CAMSAP1 LMO7 MSH6 ATE1 RIOK1 AP4E1 NCOA7 DPY19L1 RNMT TRAP1 DDX27 RLF CLCC1 ARID3B BAG4 TPD52 QNG1 SNX17 PBRM1 KPNA1 PSMD1 PPAT PHKA1 PRRC2C MSL1 HNRNPH2 CHTF18 NOB1 BAG5 TCF3 KDM3A TWF1 MARK3 AGFG1 STRN4 HAUS3 CENPI PDLIM5 ZC3H8 HACD2 NFKB1 USP36 SCYL1 BIRC6 PLS3 USP39 SUGP1 EIF3J SH3D19 ACTA1 TRIP12 TPX2 RFC4 ARL2 MRPS30 ABCE1 COPS7A RDH14 ARHGAP23 AHCYL1 RRP9 DBN1 TXLNG NPLOC4 RSBN1L RPLP1 AK2 ZNF629 SMARCE1 DDX47 KMT2A RNF169 RPS6KB1 GXYLT1 PINX1 EEF1E1 MYO1C TMED5 DNTTIP2 CCDC120 PSMD13 KRT5 MAP7 RNASEH2B PTPN13 HNRNPA2B1 FAM91A1 NOSIP KIF5B HSPA4 CLK1 PDCL LARP4B MBOAT7 GAMT TAB2 EPB41 THOC2 MCRIP2 SNAP29 CCDC50 GIT1 SH3GL1 SCRIB REPS1 PALLD PUM1 HNRNPUL1 KRT25 POLR1A ZBTB11 VBP1 CPNE3 SF1 EMD GPAA1 NUP85 COBLL1 EDC4 KDM5C GSE1 ELF2 NEK7 USP24 IRAK1 PDLIM7 IGF2BP1 ZC3HAV1L CCT4 MOCS2 C9orf78 ABCF1 PABPN1 DNAJC10 ZNF189 TSLIG2 SNRPE DIPK1B GLYR1 MICALL1 SEC61A1 GPBP1L1 VDAC3 NOL11 EPB41L3 PRDX1 ASCC2 CCDC124 HNRNPC API5 SART1 NUS1 MYH14 HINT1 IDH1 SQSTM1 KDM1B GNL3L SSR4 DDX20 DYNC1LI1 PHGDH ST13 PPP1CC NFX1 MASTL ATP5F1C EIF3G SURF4 TAGLN2 CDKAL1 NDUFB9 ERCC6L LENG8 INF2 CBL CDK5 ILF3 RPL15 PRPF6 ZBTB9 RAB11FIP1 HECTD3 PDHA1 NSRP1 ASPSCR1 CLASP2 PRRC2B RBM10 GSTO1 RPS3A RFT1 PRAF2 PIH1D1 RUVBL2 ZC3H7B MRPS21 APC ZCCHC7 VASP AHCTF1 IPO8 FBXO22 GPATCH1 DCTPP1 SUGP2 ZMYM1 ARF3 DHX37 PRKDC KRT1 NUSAP1 MKI67 PTPN11 USP9X ADNP2 RPS29 BZW2 ADSS2 GATAD2A HAUS8 SENP1 ZW10 ANKLE2 SLC44A1

Column: ppat.1009412.s010.xlsx-NSP9-GENE
Genes (2294): NBN ASCC3 DHCR7 ST13 PSMD3 PRKRA AKAP1 CTBP2 SLAIN2 JPH1 RNPEP CBR1 HEATR1 SQSTM1 DARS1 APIP PFKM GATAD2B PES1 TAOK2 NECTIN2 RPS7 DHX9 PRKRIP1 AUNIP TCOF1 KIN DHX16 TBC1D15 CWC22 MSL1 PEA15 TRIP4 BIN3 BCAS2 MOB4 ARHGAP21 PGP POP4 ASPM SART3 MYG1 KLC1 MRNIP TRIM25 FBXO30 UFD1 DHX36 H2AC14 CHD8 ALKBH3 EEF1B2 DLG1 ACTB STUB1 RPS10 ANKRD52 RIPK2 ZC3H7B SNRPF CAPN2 RBM22 PYGL RPS16 SNX6 MED15 TTC27 IGF2BP1 NUDT3 MEF2D ZC3H14 BARD1 VEZF1 SASS6 VIM CCDC22 SLX9 NUP85 COA7 HNRNPU BLOC1S2 SNCA CCDC28A ZGPAT CYP51A1 ZNF281 TRIM24 BAZ2A AFDN NUDC ATP6V1A DTWD2 TELO2 ATXN2 RPSA YARS1 H1-4 LATS1 ARPC1A CDC42EP1 IARS1 HUWE1 GIT1 TAF9B PMPCB LGALSL ZNF143 XPO7 POM121C KPNA1 ZNF195 RBM4B SYF2 PALD1 ZNF787 GSTM3 RHBDD2 AK2 DIS3 XPOT RUVBL1 KIF18A YTHDF2 DDX39B SOX21 NAA30 NUP133 CPSF6 DBN1 ZFYVE16 RPS23 CWF19L1 KRI1 OTUD3 RRM1 TEX264 POLR1A FIGNL1 DMD MPHOSPH6 C1orf198 RPL14 SYNJ1 PHAX PHF23 TCP1 UBR5 ZC3H4 HNRNPK LTN1 PROSER2 HNRNPUL1 EDC4 ATG4C HSPA4 CCT2 ZBTB11 BAG5 SUGP1 NOP9 INPPL1 CCDC124 TOE1 MARF1 YEATS2 CDX2 STAM KIF1C MNAT1 DOLPP1 THOC3 SNX4 TAF2 DNAJC17 MZT2A USP9X RACGAP1 ZNF830 GATD1 HNRNPDL SRSF10 XPO1 TIAL1 OGA ARRB2 PIP4K2C SNRPB2 ARHGDIA TRIR RBMS1 BRD9 SHC1 SLC25A4 TMT1A RCC2 PABIR2 SHTN1 KHDC4 BUB1B SHB DHX30 HLA-C GABPA ZNF557 CECR2 DYNC1LI2 CIP2A UBN1 PFKP GHDC ELF2 OXSR1 HEXIM1 RBM12 MRPS14 MYH14 FAM193B HOXC9 PRPF40A FBRS CSRP2 CCAR1 EMD L3MBTL2 DNAJC7 TUT7 FAM117B CSNK1E HEY1 MAVS CHMP5 UBAP2L VKORC1L1 HELZ RPRD2 RPRD1A CTDSPL2 TLE4 RAE1 PRDX1 PUM2 RACK1 TAB2 ANKHD1 SEC31A CSTF2T CSE1L PDAP1 DENND4A HSDL1 PHGDH NEK1 CD2AP WASL PHIP HK1 TMED10 SF1 CNOT4 RPL12 BRD1 LYPLA2 EIF2B3 PSMC4 TUBB4B ZNF148 PDCD2 PPME1 HNRNPH3 LMF2 MTA1 RPAP1 MRPL12 USP4 AURKA PPAN SNRPD3 CKAP2L PLEKHA5 CAPRIN1 VPS72 SNAP23 ZMYM1 RNF213 ZNF555 PTDSS1 MRI1 NOPCHAP1 STRN4 PRRC2C IRF2BP1 ERH BAG4 SNRPA1 HOXC13 ARRDC1 IDH1 GTPBP4 CDKN2AIP LIMD2 CFAP298 BTF3 ATAD5 DAZAP1 SRP54 KDM1B ECD FUS IST1 JUN PRIM1 MCRIP2 UBE2O WBP4 BSDC1 HDAC2 PRPSAP1 LARP1 GJA1 ESPL1 MSH6 PRC1 BAG3 TRMT10C SIKE1 P4HA1 UTP3 NELFA ZC3H8 APC CDC123 CAMK1 VANGL2 RFX5 FBL C9orf78 TAGLN2 HACD3 GNAI3 PPP6C PPM1G COPB1 ANXA11 TUBA1A GTF2B URB2 TXLNG KDM5C DNAJA1 TALDO1 XAB2 H1-0 G6PC3 UBXN4 SMARCC1 AAMDC RAD54B PTPN23 TYK2 STMN1 TIPRL UGDH SKIC3 BZW2 MLLT6 RBM15 ARPP19 GPBP1L1 URI1 KDM3A CALD1 SPDL1 EDRF1 NELFE TAF6 TUBB8 MEAF6 SNRPE HACD2 RPS28 INTS2 XRCC6 FAM114A2 YWHAE RPS6KA1 MARCKSL1 CREBBP TFCP2 PSMD1 MLXIP IRF2BPL MARK3 MAP7D1 NUMBL NUDT21 RBPJ COPRS GOPC EIF4G3 EBAG9 TPD52 DNMT1 SENP3 ORC5 SEC23B PRDX6 MTCH2 RAB11FIP2 LENG8 DRG2 IGF2BP3 NOL9 PGK1 SCYL2 PRKDC APRT ANLN NSF ZBTB21 RFC1 SDE2 PRMT7 HERC2 UBA2 EIF3C PHF3 BCAS3 PARP1 SART1 FRG1 DYNC1H1 NIFK SLC44A1 EFTUD2 RPL13 G3BP1 TWF2 GXYLT1 EIF2B2 KRT25 GPALPP1 FBXO5 VASP NDUFA8 ILKAP CETN2 AIP SCAMP3 POLR3F TBC1D13 THOP1 ZNF770 SLU7 NCDN CLIC4 RPL4 CBLL1 PDHA1 MRPS21 AGK CTNNA1 HNRNPL ULBP3 SAP130 PSPC1 ZNF703 SUPT16H NUP107 CENPI PTGES3 ELP4 MYL6B SHPRH ANKS1A UTP11 RBM34 ITPA ABL2 TARDBP SH3GLB1 ESS2 CHTF18 FKBP5 CLK1 NUP188 FOXK1 RPS29 NSD1 PDLIM3 MAML1 SPATS2L ADSS2 PSME3 CEP170 NCBP1 BPNT1 MTPAP FASN TJP1 THOC2 ATAD1 ACSL3 GPS2 RBM17 IQCB1 RPS8 TARS2 TMEM33 GRK2 SF3B3 ATP5F1A ZMAT2 ABI2 ISG20L2 STRAP HROB CZIB POLD3 RPL19 LZIC RNASEH2A USP36 MRPL22 ZNF638 RPL28 PDIA3 ALMS1 GPR180 GDI1 NUP42 TIMM13 MED19 CBX2 TBC1D4 ACAD9 GAMT ACACA BOD1 NOTCH2 DLX6 NUP214 SRA1 PLEC ACTG1 METAP1 EHD4 COPA KMT2A MGST2 EDF1 PGAM5 PPP2R2A EIF3J STX5 DDX50 BYSL UBE2D2 QNG1 ATP5F1C PPAT ZNF217 NUP43 RAN HOXA10 RBM10 ILF3 IGF2BP2 TLE3 HAUS4 ARF3 EIF4A3 RPL27A HAUS2 CEP55 CCNB1 RRP9 UBXN6 ZCCHC9 NOL8 GSTO1 KLC2 TRRAP TTC1 NOM1 PREP SPC25 PHACTR2 HSD17B10 HSPA5 RPL27 CKB CPSF4 MED8 GBF1 EI24 ZFC3H1 CELF1 MECP2 LIN52 CASP2 RBM6 PIK3C2A PFDN2 PSMD12 OLA1 RNMT ARFGAP3 RPL5 PRPF8 IPO4 LIMA1 GOLPH3L LYAR PPIL4 GLA ANKRD17 HACL2 TRIM28 CKS2 SACM1L LUC7L RPP38 CSTF1 DDX47 MKRN2 PKMYT1 GAK MAP4 CFAP36 UBA1 MTHFD1L MYO1C NCOA5 SECISBP2 DUSP11 CEP85 SUPT20H RPS25 NCK1 NUP205 SUFU NRAP ALDH18A1 ATAD2 EGLN1 SEC23IP WWTR1 CLIC1 HSPE1 SNW1 NSUN2 TRIP6 MPDU1 CNN2 ABHD16A DDX18 BCOR HDAC1 ZCCHC8 API5 AKT1S1 GLCCI1 EHBP1 PRUNE1 UBE2T NRDE2 PTPN13 FAM120B GNL2 NUDT5 TMEM97 TMOD3 DDX27 GABPB1 BIRC6 EPB41L3 KIF18B POM121 TXNL4B TTK NOP56 RTN1 RPS5 GANAB PBRM1 PAK2 VDAC3 UBA5 MIF SRPRB PITX2 NUMA1 PALLD SIPA1L3 NEK7 NACA SMG7 TMPO LAMTOR1 MAPK1IP1L STRBP FANCI MARK2 EIF3I UTP14A TNIK CBX8 CCDC47 BCCIP MICALL1 RRP1B MED27 TUFM NUDCD3 SENP2 HNRNPR INTS5 CDCA8 USP54 AVEN POGZ STK25 VCPIP1 ZYX RAB6A ZRANB2 EEF1A2 CDK2 MRPL20 DNAJC10 RAB3GAP2 MPZL1 PTPN11 RDH11 ATP6V1E1 MCMBP INCENP SNRNP40 CDK6 PIK3R4 HNRNPAB WBP11 NCKAP1 PRAF2 YY1AP1 MYO1D DAD1 NEK4 ATP6V0A2 NDUFB9 GPRASP2 C18orf21 FCHSD2 ABCD3 IPO7 CDKN2A SH3GLB2 ADD3 TMED9 ABI1 ZNF512B CYB5B PRPSAP2 CCT4 SLX4 ILRUN WAPL LBR SURF6 RAD18 ZNF318 GTF3C5 NOL11 EFHD2 RCL1 RBBP7 ADCYAP1 RECQL5 FOCAD PSMC6 NANS ETFB RPS11 RPS17 ANKLE2 PSME4 DLGAP5 COBLL1 UBAP1 HDLBP STOML2 USP39 NELFB PCF11 CHMP2B RAB11FIP1 HS1BP3 TCEANC KIF11 CXXC1 SMARCA5 NOP58 SCRIB ECI1 COPZ1 MYO1E DDX1 POP1 ACTR10 UPF3B SAE1 COXFA4 PBK GPKOW RPL22 CUX1 DPYSL4 TMF1 PRKCD XPO5 TAF15 GCN1 SAR1A PDLIM7 SAFB2 ARPC1B SLC30A6 TWF1 IRAK1 RREB1 BRD4 DNAJC12 SYAP1 HSP90AB1 ZFP36L2 OTUD4 PWP2 BMS1 DDT MACROH2A1 CEP41 GNB1 RP9 FABP5 PAF1 YWHAQ RPS19BP1 PKP2 RPN1 SCML2 EPB41L5 SNF8 RPS27A POLR3C DNAJC9 CPSF2 TPGS2 GLYR1 ATR NUCKS1 GTF2I NRBF2 LSM14A GPATCH11 KRT1 ACTR3 STIM2 TBCD PSMD4 BAZ1B DOCK7 HSPD1 NECAP2 SIPA1L2 WDR6 NOC2L EIF4ENIF1 NUP35 ELAC2 PRCC FERMT2 MON2 CENPV ZNF598 NUP98 MTA2 IPO8 SLITRK5 EIF3G NUFIP1 ALDH9A1 ZNF362 TRUB1 CUL4B ZNF622 ZNF24 PRMT2IP NSRP1 ATP5F1B SAP30BP MDN1 TRMT112 VPS25 GLE1 BAIAP2 RAF1 FAM120A HNRNPF AFF4 ZNF776 PQBP1 NPEPPS NCAPD2 HNRNPA1 RBM25 GGA2 DPF2 CCNT1 ZC3H11A ARL6IP5 UQCRC1 URB1 CRKL ENO1 SUPT6H ALDH7A1 KPNA6 STARD9 AIF1L NFKBIE KIF4A RESF1 MASTL BRIX1 OXR1 RAB5C TAF3 DHFR TUT4 NCOR1 CCT8 SMPD4 WIPF3 UMPS SNX3 MYBBP1A COIL R3HCC1L ARID3B ARK2N TRAP1 CHD1 DCTPP1 EIF5 HCCS POLDIP3 FBXO22 NSD2 PPP1R14B VDAC2 CASC3 GTF2F1 CRIPT CWC27 PHB1 RPL21 NCOR2 EIF3E NCAPG2 CDK13 ELAVL1 TPR DICER1 PARS2 TRIO G6PD STIP1 PSMC5 ZC3H7A CUL1 ATE1 CHD1L LARP4B CCDC174 DPYSL2 FKBP3 SPART TLK2 TAF9 SSRP1 HNRNPM DHCR24 PSIP1 SF3B2 DSG2 TDRD3 PRRC2B TNRC6B EIF3H CSNK1D GLRX3 NUP155 PRPF18 PDCD11 CDKAL1 SRSF5 ASF1B FEN1 EIF5A AUP1 H2BC11 SOAT1 MRPS30 ARFIP2 EIF1AD RFT1 CENPC SBF1 RPLP2 ATAD3B UTP15 KDM4A CDK12 NANP RPS3A CD2BP2 TUBB2B ZNF773 LTV1 NVL USP24 NUP50 CKS1B RPAP3 PRPF6 PCBP1 CCDC50 LRCH2 RPS6KB1 CLSPN SESN2 EPN1 TOMM34 LAS1L ZFP91 STRN HNRNPH2 FAM171A2 TBX1 MSTO1 WDR36 ECHS1 SLC3A2 PPP1CA PUM1 RPL11 PIH1D1 DIAPH3 TACC1 PPP1CC HSPH1 HDGF DNM2 ZW10 SMG9 HRNR PHKB EIF4EBP1 LYPLAL1 CCDC137 EPB41L2 LEMD3 RTKN PPHLN1 UCHL5 VGLL4 CYFIP2 PRPS2 YES1 CORO1C RBMS2 MAP3K7 METTL3 G3BP2 INTS4 SNX17 RPS15A FOXC1 GPN1 ESYT1 IARS2 CDC20 MCCC1 WNK1 DDX6 N4BP2L2 RAI1 RANBP2 HSP90B1 EXOSC9 HSPA4L SRP68 DCAF13 SMNDC1 NEK3 FARSA ANXA2 CBS STT3B SENP6 USP15 PEBP1 MARS2 CHERP WDR72 ERC1 RABL3 HINT1 AP2B1 NONO COPS7A KRT77 PAICS CCDC85C LARP6 FUBP3 PCID2 CIAPIN1 YTHDC2 CCDC138 TTC4 SORBS3 ARCN1 CLASP1 FLII LPCAT3 QSER1 PDE12 OBI1 HNRNPA2B1 NPM1 PHKA1 VAPB NDUFV1 GALK1 EYA3 ARGLU1 SRP14 UTP18 COPG1 NPLOC4 NFRKB VKORC1 PAXBP1 EEF1E1 MRPL37 LCOR NBEA POLRMT RPL8 TES RPS2 WDR18 MIS18A SCOC GBE1 DHRS7 DTNBP1 NHERF1 BPTF RPS6 STRIP1 RMP64 ALKBH2 MED29 STEEP1 GCH1 CIRSR PSAT1 KIF14 XRCC1 PALM2AKAP2 DTL SEC16A ZC3HAV1 TUBG1 EFNB2 ECT2 NAP1L1 MRE11 JADE3 ASCC2 TMED5 RAB3GAP1 KEAP1 NSFL1C ZNHIT6 NOAZFP MACROH2A2 NKAPD1 SLC25A6 CLUH PPP3CA SEC61B DENND4C AKAP11 RPS12 INPP5F MEX3A NUDT11 APOBEC3C HRH4 ZNF106 LIN28B UBE2V1 NSMCE2 ADSL RPL36 BAZ1A TP53BP2 PI4KA KRT5 RBFOX2 MAP1B ADISSP DNAJC8 USP14 ASF1A PCCA AATF ADNP2 EIF2A CLASP2 GCC1 UNG GTF3C1 NTMT1 ECPAS SLC7A1 TPT1 RPL18A SMARCB1 POLR2B EIF3L EIF4G1 USP48 CSNK2B TCF7L2 MTMR2 PAXX SMARCA4 DDX21 CHORDC1 HNRNPA0 DHX15 CPSF3 AS3MT ABCF1 ZNF107 MTOR GPT2 MARCKS KATNB1 GCLM WIPI2 TRMT1L WDFY3 CMTR1 TARS1 DDX46 DHX57 CWC25 TNPO1 PTPN1 RRP36 ATP2A2 YJU2 POLA2 KRT2 DRG1 DCTN4 NOC3L THG1L RPL18 EIF3A BBX INTS12 CDC37 ORC2 VRK2 RBM7 LARP4 UNK LPCAT1 STAU1 SUN1 DSTN PHF6 FAM91A1 ATP1A1 NAE1 TAF6L RALGAPA1 FARSB CAMSAP2 LIMD1 QRICH1 RPS15 RPS18 GNL3 EMC8 SPECC1 PSME3IP1 ZNF516 BRCA1 TARBP1 NDRG3 TJP2 MFAP1 USP10 PGRMC1 ALKBH5 CDC25C NKAP MOCS2 SNRPG LPP DBNL CBFB RPL10L HBS1L SET DHX8 HOXB9 NR2C1 RRM2 DNAJB4 UNC45A KIAA1191 SRRM2 NT5DC2 C1orf174 TRMT1 EEF2 CFAP97 ATP6V0A1 INTS1 TFIP11 VDAC1 DCP1B PALS1 ORC6 METTL13 RNH1 BCAT1 SDK2 AHNAK KRT10 PDCD6IP ATM KDM3B KIF23 UBFD1 PXN TOMM40 CRTC3 RPL10A ZCCHC17 GMPPA NKRF MITD1 HEBP1 HMCES EIF3F ZNF512 DDX49 UBN2 PAWR DOT1L CGGBP1 ERBIN TP53 CDYL UBE2Q1 EBP TECR SRSF3 RPS24 ARHGEF7 GSTCD WDR75 TCEAL4 AP2A1 PSME1 CHAMP1 FOXO3 NAA35 NUMB ENSA SURF4 TJAP1 EWSR1 RPS14 SPAG9 CTTN HOXD13 DIPK1B FAAP20 DNAJC13 BCLAF1 SLC33A1 PSMD6 RAB7A RIC8A CPLX1 PFN1 SYNCRIP EFHD1 RPS9 TUBA1C TFDP1 EIF4A1 KNSTRN PPP1CB RIOK1 MED16 ZNF768 FMC1-LUC7L2 FTSJ3 CDC73 MMGT1 AHSA1 WDR24 CSDE1 EIF2D ADNP PTTG1 ATG3 C9orf40 IFT27 AKR1A1 NF1 ATXN2L MED12 EIF2S1 LENG1 MBD3 EMC2 DHX38 RTF2 SENP1 CSTF2 IDI1 TM9SF3 EIF4E2 RPL7A POLR3G RPL13A CHAF1A GLI3 C1orf35 LIN9 ALX1 MAP3K2 SETD3 ADK CNIH4 DNAJB1 NSDHL ZNF629 LAMTOR5 ERP44 PHF5A SNX5 FAM50A CERS6 GCFC2 MYH9 DHX29 AARS2 CHMP4B AKAP8 XIAP MEIOC C1orf52 VPS51 SEC24A XRCC5 SON RPLP0 E2F3 AP1G1 RAB21 PDS5B GTF2E2 CASP3 PFDN6 CDV3 PAIP1 SMG8 GTF3C4 SALL2 RBMX ARHGAP11A GSK3A CNOT10 NACC1 NOL6 GTF2A1 RADX SLC25A5 EIF4H HDHD5 ASCC1 WDR70 SPTLC2 ILK EEF1G AGFG1 CLINT1 NUS1 NAA10 NHLRC2 RPS20 ELOA ARFGAP1 SNAP29 GPATCH2 WDR33 UTP20 CCT7 MBOAT7 SPAG7 GPATCH4 NBAS TAB1 RIPK1 PCYT2 TBL3 STT3A NUP62 MBNL1 GALNT2 CDK1 XRN1 GARRE1 ACTBL2 EIF5B SPAG1 DDX5 UPF1 PPP6R3 TIMM50 VCP SUB1 HSPA6 CDK5 PIN4 MAP7D3 CTU1 MNX1 CLMN NGDN PLIN3 MPP1 SNX2 KIF5B SAMHD1 ARL3 ZWINT HNRNPD MED23 GINS4 MTDH PHACTR4 RANGAP1 CC2D1A FHL1 RAPH1 WTAP NECAP1 PABIR1 OTUD5 SPAST ARPC2 NAA15 PIN1 DCP2 MYCBP2 USP22 ZMYM4 CKAP5 U2AF2 WDR41 TK1 ACAA1 CSTF3 FHOD1 PABPN1 DDX3X ZBTB9 TTF2 ZNF317 FUBP1 TEX2 PLEKHA1 PKN2 H1-2 ATF7IP HSPA14 MRPL38 TTC39C PLS3 PITRM1 IRF2BP2 MKI67 LCLAT1 EMSY XRN2 NTPCR ORC3 PYGB CNOT12 TASOR ZFR TERF2 NCOA7 PRPS1 USP7 EPB41 PKM OGT SACK1G CCDC120 DCTN2 ELP1 DIDO1 TOMM70 MTREX SBNO1 GTF3C2 UQCRC2 RLF FXR2 ACBD3 SLC27A4 KIF2A VAPA SIN3A NCAPD3 PLK1 IFT57 RPAP2 DDX51 CYFIP1 PNMA8A AHCTF1 EIF2S2 NCBP2 IBTK IGBP1 PDCL3 ZNF326 MTHFD1 MAX RAC1 FLYWCH2 LRRC59 NKX2-5 HOXA5 ITPK1 RBM27 SGPL1 TICRR LZTFL1 RPL9 LLPH TXLNA SPTY2D1 NOSIP LIG3 PGM1 BCAP31 PIAS2 POLR3A RNF10 GPBP1 RPTOR NDUFA10 SLC4A1AP PPP1R12A CCAR2 PPP1R9B GTF2E1 SACK1H RPS19 RALY PEX19 HSD17B4 DDX20 SEC23A CAMSAP3 C1orf122 USP34 ZMYND11 RBM26 FIP1L1 PDCL NCAPG UIMC1 APBB1 CISD2 AASDHPPT MCM6 CPSF7 SF3A1 VARS1 TIMCC CACTIN UBL4A PYM1 RPL34 EEF1D NUP153 AKAP8L ZC3H15 MAZ PINX1 ARPC5 LIN54 RNF113A SLC7A6OS ZNF687 SNX9 RO60 BABAM1 DDX41 SUGP2 DVL2 L3MBTL3 SRRT EIF4EBP2 POLA1 PAK4 RTN4 DDX56 CDCA5 GATA6 PATZ1 KIF22 JMJD1C CAP1 WDR45B PPP4R3A ARHGAP23 HSPA9 LSG1 CHCHD4 CAD DDX24 NUBP2 PABPC1 LUZP1 MCM4 FLNA MCM10 DDX52 NSA2 WDFY1 TXNRD1 DYNC1LI1 AARS1 BUD13 ALDOA MAP4K5 ETAA1 SEC24C U2AF1 PDCD5 MACO1 CLCC1 LRIF1 ZFAND5 WIZ SNX1 TENT4B FCF1 LDHA VPS45 ARHGAP17 THYN1 MPG HNRNPC GATAD2A PRDM12 NDC1 CFL1 RGS10 ACTR2 HAUS8 SSB CACUL1 GTF2F2 WDHD1 LDHB MED1 PRDX3 RTN3 N4BP1 YIF1A SACS ACP1 DYNC2H1 BUD31 PPIE TSC1 CRK ZC3HAV1L RNF214 FITM2 PLA2G4A RNF169 NUP160 RAB27A CNOT1 CIZ1 PUS7 HAUS3 AURKB ARPC3 DNMBP NUP93 TLN1 CSPP1 R3HDM1 SNRPD2 NOP14 PTAR1 DARS2 NMT1 DNAAF5 SRM NCBP3 PFKL MEPCE PARD3 PPIA ZNF592 GFPT1 OCRL GKAP1 VRK1 PSMC2 VIPAS39 CWC15 RNF114 UFSP2 MRPL53 CCNA2 KHDRBS1 UBXN7 GDI2 PPP1R10 ABLIM1 GPRIN1 TCEAL1 TOPBP1 DSP TBCB NAA40 WIPF2 NAP1L4 RPA1 PGD HMGB2 ZNF189 ADD1 BLM RRP8 ATP6V1B2 ZNF644 NFATC2IP TPD52L2 NUSAP1 TDRD7 SCYL1 MAP7D2 PRAMEF4 TPX2 ECI2 OCIAD1 BLOC1S4 KPNA3 MAPRE2 NUP88 STK3 STXBP3 CSK MTR ABCB7 DDX42 ACTA1 ALDH16A1 GNAS BRCA2 EIF3D COPB2 NR3C1 TUBGCP2 CHMP1A RUVBL2 SEC24B SH3PXD2B GAB1 TMSB10 FXR1 THUMPD3 NDC80 WDR44 HABP4 TSLIG2 PGAM1 PSMC3 CFDP1 CSNK1A1 UQCRFS1 HK2 TCF3 DNTTIP2 RANBP3 U2SURP NOP16 ZNF624 HJURP FAM107B CFAP20 ZNF696 PRKAR2A KPNB1 COPS3 EZR ASPSCR1 RPL36A IRS4 RRS1 SERBP1 CENPF H2BC26 PYCR2 AP3S1 CAMSAP1 SIX4 TXNDC9 RFC4 AAAS EIF4G2 TANC1 ALDH3A2 RABGEF1 STRN3 CHD4 MRM3 RSBN1L KDM2A CAMK4 C11orf58 PDLIM4 NUDT4 AGPS CGN PEAK1 HTT ILF2 UBE2M ABCE1 MRFAP1 RBM39 EPC1 UBAP2 MAGOHB NDUFB10 EHD1 TXN FKBP4 RPS3 FAM53C CAND1 RAVER2 LSM14B CWF19L2 TACC3 TRIM33 PSMD13 ALG1 TSR3 SNRNP200 DFFA KHSRP NTHL1 CLK3 SMG1 SEC61A1 CORO7 VTA1 MSH3 GPATCH8 BAIAP2L1 PPID MFF MMS19 PHC2 RPL7 SF3B1 LARS2 KRT9 AHCY KIAA1671 NCK2 HADHA CAPZB SF3A3 SLK WDR3 CBX3 HECTD3 RPL37A MTF2 CEBPZ DCUN1D5 RPL15 NIPBL ARL2 TUBB6 SDCBP HAT1 ZNF280C EIF3K CCT5 PRPF3 PLXNA1 MATR3 DHX37 ALYREF MSH2 BCL10 PPFIBP1 MAGED1 WARS1 ZFAND6 SSR4 HSP90AA1 NUFIP2 PICALM SDAD1 PFN2 STXBP4 AGTPBP1 ABCA4 ALDH1B1 RFC3 PAPOLA ACAT1 RRP12 AMOT NFKB1 CEP43 ALDH2 RBM5 PDIA6 UBR4 BCORL1 PRPF4 DNM1L CDC40 EEF1A1 STAU2 SCFD1 PSMD11 LRPPRC TRIM4 CRNKL1 CEP44 RNASEH2B SPCS2 ZNF503 DNAJB12 ESAM RAI14 MCM3AP TRAFD1 HSPA8 GART NDEL1 STAMBP YLPM1 YEATS4 STXBP5 ERCC6L CNBP ZNF765 CUL2 CDK9 DSN1 INO80 PCBP2 BCKDHB TMEM9 TUBGCP3 CLTC PELO DDHD1 ANAPC1 ZFAND3 TMEM201 SLC25A10 SMARCAD1 FMR1 SNRPA SH3GL1 KATNA1 TCERG1 SPEN WAC SRP72 RAPGEF6 MEA1 STAT1 LRRFIP1 PPP2R1A NUDCD2 DDX17 MIB1 CTNND1 NAT10 BAG2 TTLL12 ZNF22 CTPS1 CCP110 REPIN1 RPS13 PSMD14 AP4E1 STAM2 CAMK2D CPNE3 MAPK1 RPL7L1 COPS8 RBBP6 UBE3C OSTF1 RPLP1 DPH5 SMARCE1 NOLC1 CACYBP TBC1D22B NARS1 SLAIN1 B3GALT6 RAD51AP1 MAT2A TOP2A STIM1 SLC25A1 PAN3 CCT6A TYMS CCNK SKA3 IPO5 POLR2A MYO6 PC SUGT1 LUC7L3 NUCLEOLIN ADAR HCFC1 H2AZ1 RARS1 CBL GEMIN5 ATP5PO SNRPB RBM33 PDLIM5 POLE S100A11 TXNDC5 JUP ZFP1 HAUS6 GSE1 YAP1 ZNF48 NT5DC1 PMF1 APEX1 MT-CO2 RBM4 CAPZA1 SND1 SEH1L ARID1A KNL1 TFAP2A PMPCA LASP1 RPL23A MGA DACH1 ABCF2 RNF8 RPS26 SMAP1 CUL3 KIAA1143 EXOSC10 CUEDC2 SLC1A5 NASP ZKSCAN4 PHF8 GPATCH1 CNN3 GNL3L CHMP4A SCAMP4 TTC28 NFX1 NEBL RPL3 SPTBN1 BICD2 KIF20A TUBB2A PSMG1 PCMT1 JPT1 EDC3 PUF60 VBP1 UACA CCDC59 SFPQ RPS21 DYNLL2 ZCCHC7 TMEM161A EPRS1 TRIP12 THRAP3 PDLIM1 TTN RNF25 QTRT2 ESF1 MCM7 SH3D19 WASHC2C NAA25 DPH7 PPFIA1 NOB1 ALG10B POLR2M SNRPC MIIP GAR1 MAPT TNRC6C CHAF1B NOP2 FAU HEATR3 CHEK1 RPS4X RRP15 AHCYL1 ZNF207 ARFIP1 PTBP1 LRRC40 CKAP2 TBCE GNE MRPS9 PLRG1 NUP54 KNOP1 ALB PPA1
